Paper: PMC6694542
Gene lists read by software from the paper's tables and supplementary files (Rummagene). Names were converted to human gene symbols, whatever the organism studied; row order is not kept.

Column: 12885_2019_6021_MOESM1_ESM.doc-1-neighbouring_coding_genes
Caption: RT-qPCR. Primer sequences for target genes and reference genes are listed in Additional file **1**  Table S1. Oligonucleotide sequences for named targets. Forward and reverse primer sequences are given in 5′ to 3’orientation. Table S2. Strongly overexpressed lncRNAs in HNSCC tissues with potential prognostic value according to TCGA data. Table S3. Clinical and histopathological parameters of tissue set DUS. Table S4. Clinical and histopathological parameters of the TCGA cohort, * TNM, 4th–7th Edition. Table S5. Combined analysis of specificity and sensitivity for CASC9 and HOTAIR in the DUS HNSCC tissue sample set [37]. (DOC 255 kb)
Genes (16): THBS2, EOMES, MTX2, C5orf34, MCMDC2, KLHDC7B, TMX1, BBOX1, HNF4G, SYCE3, POTEM, POTEH, SIK1, HOXC13, ASB13, KCNMB2

Column: 12885_2019_Article_6021.nxml--Neighbouring_coding_genes
Caption: 65 also significantly differentially expressed between tumor (n = 426) and normal (n = 4**1**)  Strongly differentially expressed lncRNAs in HNSCC tissues according to data published by Zou et al. [9]MALSLITRK3C5orf34PDE4DPITX1MUC22THBS2HOXA10HNF4GCAPRIN2POTEMNKX2–1MAGE-A2
Genes (11): HOXA10, PITX1, MAL, C5orf34, THBS2, POTEM, SLITRK3, MUC22, HNF4G, PDE4D, CAPRIN2
